Paper: PMC12730280
Gene lists read by software from the paper's tables and supplementary files (Rummagene). Names were converted to human gene symbols, whatever the organism studied; row order is not kept.

Column: biomedicines-13-03013.nxml-Table_2-Target_Molecule
Genes (6): MDM2, TRIM25, UBE2T, USP1, USP7, USP8

Column: biomedicines-13-03013.nxml-Table_3-Target_Molecule
Genes (5): CDK1, HDAC6, HDAC9, SIRT2, SIRT6
